Paper: PMC9296070 (part 19 of 21)
Source: Rummagene, which extracts columns of genes from supplementary tables. Genes are given as human symbols even where the study used another organism, and not in the table's order.

Column: cd-21-0291_supplementary_table_1_suppst1.xlsx-GBM065_Re-4-SYMBOL
Caption: Click here for additional data file
Genes (1487): THBS1, NOTCH1, SETD1B, ALMS1, SLC25A35, EIF1AD, HSPG2, AP2A1, TTC17, MYO10, DOT1L, YTHDF1, ANKAR, SHROOM2, NUDC, FSCN3, ARHGAP1, IDH1, DENND6A, CAMK2N1, MMP3, CRISP1, MYOC, ICAM2, CTSE, MROH1, LRRC17, EPHA8, NRG3, FNBP4, ZNF786, MTUS2, BMP1, DISP3, TRIM46, MNX1, DGKQ, KCNH8, FBXL18, FGFR2, MAP3K4, LRRC36, VWA8, MLN, SYNPO, ZBTB38, CBR3, LMAN1L, LRRFIP1, PSMD3, THADA, PKN3, MFSD11, ACO1, PCDH8, FCHSD2, RAB3A, TLL2, SIGLEC7, NUB1, TMEM107, ASPNAT, ATP10D, ACIN1, USP10, DOHH, CLCN1, LRPPRC, DNAH3, DOCK7, PPP1R7, SLC9D1, TRIM54, PTK6, LPAR2, EXOC3L1, VPS11, REXO1, KLHDC3, CCT4, IL1RAP, DGKZ, VILL, KIAA1549, EXOC1, PNPLA2, CCDC88B, COL4A4, RIBC1, KNCN, CREBBP, USP3, SPON2, SATB2, NBAS, LRRC73, TRIM4, BCKDHA, GP5, FAM110C, CDON, NOD2, ZNF219, MAP7D1, OBSCN, C4orf54, BATF, KLF12, RHPN2, BMAL2, INMT, LCK, AKAP6, NKIRAS2, SUGT1, SPTA1, A2ML1, TRAPPC14, ATE1, TCOF1, MPRIP, PTPRU, ZC3H4, C12orf71, TP53BP2, KLK1, SEMA3G, LSS, SNX1, ARFGAP2, TRIM28, ARMC6, VWF, COL14A1, BHMT2, CLBA1, MYO9B, ZMYND19, ZNF692, PTPRCAP, ARFGEF1, ACOT9, APPL2, NAV1, NR1I3, TRIM67, ADAMTS18, TFAP2B, PFKL, ZNF750, GRIN2B, TGFB1, BLID, DACH2, SEMA4D, PDLIM2, ZNF3, KIAA0232, NIPSNAP1, RTTN, DHODH, BRCA2, ARHGAP33, INO80B, AMOTL2, PUDP, TCEA2, WIPF1, SBF1, CEACAM6, RNF223, UTP25, TENM3, DENND2B, GRK6, SCAP, PATJ, SMG7, GUF1, G3BP2, HEATR6, ZNF185, SEC24C, TAS1R1, XPO4, PRPF38A, SPINK5, ARID1B, SYNGR4, FAM78A, TXNDC11, CHDH, CDH19, PDS5A, SNAPC4, ZFTA, RCN3, AEBP1, CBFA2T2, SCAF1, SRRM4, GRIA4, NPAS4, CFAP99, PLEKHM3, MTFR1, NOXRED1, ATP8B3, TRMO, IGFN1, SLC38A10, MYORG, TBL3, MICAL2, CHRNA5, ZMIZ1, SETD2, OOEP, MFNG, SARDH, RNF149, ZNF648, TAX1BP3, DNAH2, ARHGEF37, KLC4, PSRC1, PRRT4, CLIP3, POLH, HSPBAP1, OR5D14, CHST3, SNTB1, PPP1R12C, NFKBID, BCAR1, OTOF, AP1S3, TPRG1, MAG, BEND4, CYP2F1, THEMIS2, LY75, TMOD1, FFAR1, NFASC, IQCN, MAGEE2, CUL4A, SIN3B, PCIF1, FAM193A, HCN2, LCN15, ATP4A, FES, ARHGAP24, MAP3K3, MROH7, SEMA5B, SUPV3L1, OR6K6, ZSWIM4, SAP18, ADGRG4, C9orf57, NTSR1, ARFGAP3, PLEKHG4B, PCDH12, VSTM2B, MSANTD2, EIPR1, ACSL3, REM2, NYNRIN, CAPN3, DLD, OTUD3, TG, STUB1, PATZ1, NID2, TMEM52B, RGS6, PSEN2, TEP1, ORC1, PDZRN3, CREB1, KCNC4, CNTN2, GGPS1, CASKIN2, IL10RB, NCOR2, DIDO1, CTH, MTCL2, MAN1C1, ZNF853, STIP1, EMD, NHSL1, PSMD6, CDC42BPB, ECPAS, ADGRF3, XIRP1, LATS2, THOC6, C9orf43, AIMP2, ODAD4, ZNF576, DYSF, IRF2BPL, H1-8, CLSTN3, MSH6, ERN2, ROBO3, TP53INP1, DHTKD1, SEPTIN4, PBX4, PDLIM4, ACACB, PIEZO2, PRLR, B4GAT1, BRAF, TNPO2, NOXA1, VIPAS39, THSD7A, ZNFX1, BMP8B, NRDE2, ATF7IP, TRIM29, RBM12, SLC4A1, PRR14L, SLIT2, ZNF556, TNKS, ZNF211, TH, ITGBL1, RAPGEF3, MPP1, EHMT1, SCX, KMT5C, DDX47, SPAG6, UBR4, UBE3C, ANXA6, PCNX2, CTU1, PNLDC1, DENND4C, CD9, LRRC18, WNT5A, NTF3, HHIPL1, SLC25A34, DMAP1, CFAP46, SAG, USP9Y, CHAF1A, GGN, CACNA1E, SRRM1, YLPM1, IGF2R, EMILIN2, UCP2, METTL3, SAMD9, IQSEC2, ILKAP, SETD5, ZC3H12A, CAVIN3, DIO3, RABGAP1L, JPH2, CSPG4, AVIL, GREB1, OR51D1, FBN1, SLX4, PTPN1, EDNRB, ANGPT4, LOXHD1, DUOXA2, IER5L, TMEM176B, MTUS1, FKBP6, EIF1, ANKFY1, LRRC4B, UBA6, OPRD1, TRAT1, SEZ6L, CRYBG2, SBSN, BAP1, PRPF3, DMRT1, ZNF579, ARHGAP35, FOXK2, PTGS1, EPB41L4B, CNTNAP4, VWCE, VCP, FGD3, TAB2, COL7A1, CMYA5, SEMA4G, COX19, TENT5A, NOM1, FAM221B, STARD9, HMGCR, PERM1, SGIP1, DPYSL5, MZB1, TMEM88, LIG1, SOS2, ITGA4, ACSM4, PODXL, MCC, PAMR1, RIN1, TERT, NFKBIZ, PLXNB2, TNRC18, SEPTIN9, MEIS3, ACTG1, AGRN, EVA1B, KRT36, FBN3, DOCK2, ZNF428, TAFA1, MCOLN1, FKRP, GAPDH, TANC2, DNAH6, PIM1, NUBP2, CNNM3, KCNG3, KCNH3, DSC3, LGALS9B, DPP7, LIN9, TRPM2, RASGEF1C, NUDT16L1, LCMT1, TLCD5, VTN, KATNA1, NDUFS8, INSYN2A, MYPN, VWA1, PDE4B, PARD3B, ROGDI, CELF3, NFKBIB, GRINA, CUL9, TMCO5A, ABCA4, CUZD1, DOK1, N4BP2L2, EMC10, CUBN, KCNU1, FUT7, CAD, POLI, MLC1, TBC1D2, VCAN, MGP, CCDC157, SYN2, ASH1L, TGM6, PKDCC, FCMR, ZNF775, CPXM2, NKX3-1, ZCCHC7, RNF217, RDH10, ITGAE, MINAR1, MAPK4, DPEP3, VPS33A, MCF2L, CPEB3, MTCL3, SMG6, CKAP4, BAZ2B, SLF2, SPDEF, SERPINA12, LSP1, SLC26A5, POF1B, TRPC4, MACF1, KIDINS220, VWA2, SEMA6C, NEK5, CENPO, COL5A1, PPP1R3F, RIOK3, ULK1, PLEKHA6, MDH1, CARS2, GINM1, PLCL1, TRAPPC11, MYBPC2, SLC39A8, FADS3, H2BC14, ZBTB44, KCTD6, NCAN, RIPK4, OLFML2A, TTC6, CEP19, TKTL1, COX6A2, TLN1, THNSL2, TP53, PLCG2, CLEC2D, MACROD1, TTC24, PSMD2, MTMR2, TRIM3, DCHS2, NUMA1, CTBP2, CAMKV, FCGBP, PPP6R1, PLXND1, SLC27A5, MRPL28, MANEA, SLC22A3, SLC2A4RG, ZFYVE1, TACC2, ATG9B, TMED1, CALCRL, LPXN, CACNA1F, TTN, LCN12, PLA2G3, GAREM2, CAMLG, INTS1, COP1, NCBP2, SYK, FLNB, SAFB2, PDK4, DCX, CCDC146, MUC16, RNF40, ARSJ, DENND4A, FNDC1, TTF1, MMS22L, LY9, BAG3, VRTN, CD82, UVSSA, FAM120A, INCA1, NUDT14, PNCK, WASHC2A, BNC2, UBAP2, PIP5K1B, CLCA2, BBLN, PHACTR1, ZNF277, DGCR2, IFITM10, CLIP2, PPL, TMEM200A, IGSF21, VPS13C, COPB2, MRPS22, KIAA0586, STIM1, FMO3, STEAP2, POLE, PTMA, CSPP1, RSBN1, ACBD5, GLI3, AGO3, CDK12, RARA, MLXIPL, SLC10A1, CLTC, SLC8A2, COX15, RAB2B, PML, NCAPH, EFL1, GRM8, PAPOLA, CEP72, GLUL, PHF2, SLC24A2, PROSER1, JUP, NTPCR, HMCN2, C2orf42, PHF21A, ASB9, GPR50, DOCK1, HEATR5B, CR1, PNPO, TIMP1, CASR, AP2S1, PVALEF, CELSR1, ERICH6B, STMN3, NLRC4, SPEG, VPS13D, RBP3, TMEM70, ACTR3, DEF6, SEC61A1, UBXN4, CXCL2, UNC80, C2orf78, MORC3, ARSD, MAP1B, CHRDL1, NCKAP1, PTAFR, CSMD2, AGPAT3, SLC5A7, LONRF2, RPL3, PPP1R12B, TRPC4AP, KLHL28, DNAAF1, CDCP2, HOXC10, KLHDC7A, HS3ST4, PRDX2, ZBTB5, FDPS, TRIM36, BACE2, WDR6, LRRN4CL, PKD1L2, POU2F2, GTF2H1, ADAMTS1, OR10G7, NACAD, ALDH4A1, FHOD1, TGFB3, KPLCE, ZNF451, SSTR5, SCP2, NEB, SHISA5, RPS6KA2, CTCFL, COA8, BAZ2A, QKI, POLR2A, ATP8B2, GC, HK3, SLC4A7, PLK1, MAN2A1, LUC7L, PEPD, ACER1, UGT8, MKRN2, TRAF2, PFKM, UCP3, KCNE1, CIITA, PIGT, RASL11A, CPN1, RNF151, LRTM1, GRIPAP1, LIMD2, DSCAM, PLXNC1, GRWD1, DROSHA, PCCA, GPR6, ADGRE2, DENND1C, CATSPERD, MCL1, ZNF75D, NPLOC4, ZNF512, SYT7, GDA, NUP214, DYRK3, POLD1, PNLIP, ZNF776, ERN1, HK2, ARFGAP1, SF3B1, ANKRD12, PKN2, TMEM181, FASN, POLN, TMPRSS9, ADD3, SEC16A, TCF3, CLDN23, ADGB, SERPING1, IFT56, F8, POMK, MSX1, ITIH1, VWA5B1, ASTL, DENND2A, GFM2, LRRN1, CC2D1A, USP6, TMPRSS2, KBTBD13, ACAP3, CR2, MAB21L4, TBC1D9, KCNJ2, SPEN, RASAL3, ZNF263, PLEKHG2, UNC13B, BAZ1A, IRF2, TAF7, PANO1, TBC1D22B, DNMT3B, CACTIN, DCUN1D2, DNAJB2, PRDM9, AMOTL1, PCNX1, PACRGL, TCEAL4, FHDC1, ZBTB47, DOK5, SYNE1, MED13, PIGL, SRMS, BBS1, SORL1, FSIP2, DYNC1H1, CCR6, BTAF1, CSMD1, MYBBP1A, PIK3C2B, ZNF324B, FAM222A, SBNO1, OGG1, FNBP1, NFATC2, HTR5A, ARMC5, PDK1, SHC2, ST14, GPSM1, IRS2, PINX1, PTGES, OR1K1, APOA1, ARMCX4, PQBP1, MYO1B, ZFYVE16, RBM25, UBL4A, KDM4A, KRT76, BCAR3, CCNF, PRAG1, PHKA2, ZZEF1, CCL20, PRKD2, KRTAP25-1, CASP5, PCNT, MLNR, ZNF24, EOMES, TMEM115, SLIT1, HIVEP2, SPTLC2, SLC3A2, NRG2, ENDOV, KCNG2, ARMCX2, ILDR2, DNAH1, COXFA4L2, RNF212, ZNF527, BSX, TECTA, C9, GAS6, VSIG2, PGM5, AP1G2, DOP1A, ITGB8, MRPL24, INPP4A, MYH6, TLN2, MTMR1, ABCA3, GRK1, QSOX2, NISCH, ABCA12, APC2, SIX4, ASXL2, ALDH1A1, DFFB, PSD4, RGS7, PLLP, NXPH4, C12orf76, ADRA1D, FAR2, EEF2, JPH1, EXOC3L4, ITPRIP, SLC7A7, SLC5A11, NINL, VPS18, LTBP2, ZIM2, DUSP23, KRT9, KLK3, HEBP2, FAM24A, CH25H, PXN, CBS, ZNF831, CAND2, SOX9, CNPPD1, IGSF9B, IDH3G, MPDZ, CARD11, TMEM39B, GPBP1L1, ZDHHC13, RNF213, CABIN1, GOLGA2, TMEM80, PKP1, COG7, MED15, PAG1, RALYL, LHX2, TENT5D, PCDHGC4, POP1, ARHGAP36, SRGAP1, IKZF4, ASRGL1, LRRFIP2, SULT2B1, ABL1, KIT, MAP1S, GALNT17, CHRNA3, NSD3, LCAT, FMNL3, ANKRD29, RGPD3, FZD9, FER1L6, IQGAP1, PTPRS, NKX6-3, SIPA1L3, SLC45A3, MGAT5B, CACNA1D, MTARC1, STRN, SLC26A11, TMC8, DNAH9, KLHL25, ZC3H12B, SREBF2, DMTF1, ADCY6, TAS2R38, OGT, RTL3, PPP4R2, PYGB, MOS, SLC9A4, CD101, RRP12, XKR6, KMT2B, PHKB, EPPK1, RNF146, EME2, FASLG, PYGM, RTL9, REG1B, ZNF202, FBN2, WWC1, DOP1B, TEK, NT5C1B-RDH14, CARD8, NUBPL, ZNF688, XPNPEP1, DHRS3, ANK3, PFDN2, PTPN21, POLR2I, SMIM12, ADAMTS9, CCDC181, TMEM201, ADH1C, NLRP4, KLHL4, PDGFRB, HR, EMG1, XPO5, LRCH4, KCNT1, UTP6, SHANK1, RERG, ABCB10, NOP14, TBC1D1, ZNF516, BRSK1, COL22A1, ZMYM3, SALL1, KIAA0319, RAB11FIP1, MTF1, IL20RA, TMEM147, ISL2, TMEM254, NELFA, NANOS3, PJA1, CAPN15, CTHRC1, NRROS, METAP2, RGS9, SCN8A, ZC4H2, WDR33, RHOA, NECTIN1, AMZ1, SV2A, RABGAP1, RBBP6, CINP, CNTLN, RIMKLA, DACT2, NXN, AAK1, TFDP2, ELF1, PLA2G6, NARF, OSBPL11, EPHB4, LRGUK, MRC2, PDE4A, MAP3K5, DIP2B, KIRREL1, SUPT5H, DCAF5, SLC43A3, MLF1, FRYL, EPS8L2, BMPR1A, PNISR, GUCY2D, ZNF32, ANKRD34B, MDN1, PLIN4, WDR18, ETS2, SLC38A2, OTUD6A, ANKMY2, STAB1, PEX11A, PXDN, KATNIP, FHIP2B, AHNAK, SNX8, HMX3, XIRP2, RPUSD1, WIZ, ANKRD11, SPRED2, FBXW9, GPR158, PCDHB3, ESRP2, RAB1B, NTRK2, COL16A1, AHDC1, RPAP3, CAPN12, RTL1, MGAT3, PAEP, NES, LAMB1, CDC23, USP36, CAPRIN2, ANXA9, ADGRV1, BCAM, RNF212B, TMTC3, ENPP7, SUMF2, ITGB4, EIF3A, IFT22, GANAB, TOMM20, FBLN1, GARNL3, PRKCB, TRIM52, KHK, GALC, EIF2B2, IFNLR1, UNC93B1, NLGN2, KCNQ4, CNNM2, TRIM58, CDC42EP1, USP47, SLC23A1, CAPN5, PDE8B, FSTL4, CASKIN1, POR, ZNF175, BNIP1, RNF169, ZNF157, AQP4, BSN, ADCY10, H2BC17, FAT1, CYP19A1, QRICH2, NUBP1, AIFM3, FBH1, DOCK6, OR5C1, NT5E, PADI4, ACADS, MORF4L2, GBF1, KIF1B, EP400, COG2, CGN, KCNA1, CBFA2T3, MT2A, TRIO, PTX4, ELFN1, HUWE1, GALR2, CD164L2, PALM2AKAP2, KCP, CCDC8, B4GALNT3, MAT2A, PPEF1, PPM1N, CCDC50, AMH, ANKRD9, DAAM1, FBXL15, B4GALT7, ZNF711, PCDH15, ZNF618, TMEM94, VWA3A, KCNA5, IQCK, HSPBP1, ZNF425, E2F4, SSTR3, SMARCA2, WHRN, AMHR2, ABCG1, STAT5B, LRRC45, MAGIX, PHC2, GPRC5D, ANKLE1, RTL5, PCSK9, BRD1, INCENP, FAT4, FBXO17, PAXX, NBEAL2, ZC3H13, TP53RK, MRTO4, NPHS1, NRAP, KALRN, TSPAN6, ZNF793, NYAP2, CHPF2, GPR149, AOPEP, KLHL5, COL4A1, IGFL4, KANK2, PSAP, MIER2, RPP38, MTCL1, SEPTIN8, TBC1D9B, FAM13A, EMP3, PPARGC1B, KCNE5, LRP8, LAMC3, USP14, ZDHHC19, ACRBP, FKBP1A, KMT2A, SLC1A3, DST, ABRA, CAMTA2, HOXD3, INTS13, GATA5, POC1B, MAPK8IP2, ZNF687, RANBP3, BTN3A1, GIPC1, NPC1, OR5D13, ZNF608, RGS12, CBX7, KCNK3, KIF21A, XRCC1, CD276, ZNF296, GPR183, TEX11, ANK2, PPM1D, UGCG, FAM131A, CERT1, AP3B2, ARMCX1, CHST8, RELA, PROX2, GEMIN2, BPGM, SYNE2, FAM120C, BPTF, APEX1, RIPOR1, FOSL2, SLC13A2, MED1, SSH2, SLC17A7, PIEZO1, MIEF1, ELF3, SERINC1, BIRC5, SVIL, TMC1, PAGE1, CYP26B1, CDH15, PLXNA2, FAM186A, TNPO3, EML4, DKKL1, SLC19A3, PBX1, PLCE1, RP1L1, OTOGL, MTAP, KATNB1, OTOG, UBXN11, VRK3, PGP, DNAH14, ATG7, CDKL1, CDC45, ADAMTSL3, ZNF33A, BRPF3, ITPR3, CEP350, MYO18A, PDRG1, KCND1, VPS9D1, TSC2, CACNA1C, PCDHGA2, BANK1, LANCL1, INS-IGF2, NCAPD2, KCNMA1, CPTP, CS, HELZ2, OSMR, KIF15, ZNF407, LAMA3, DYNC2I2, DHH, ETFDH, FAM181B, SYN1, UNC13D, LRTM2, BTBD17, MYBPC3, SOD3, F2R, E2F2, CDCP1, COL5A3, ANKRD13B, ALDH16A1, SVEP1, FAM117A, ZMYM6, MTMR4, MYOF, DZIP3, ZFHX3, CADM3, RHNO1, TUBA8, SZT2, KMT2C, AHI1, GALNT10, FLNA, IAH1, KLHL26, ZNF135, ZNF217, RNF10, ADD2, PPFIBP2, BLTP2, ZSCAN5B, APPBP2, SULT1C4, RUVBL2, TUBG2, CLDN18, NHERF1, REPS1, PKD1L1, INO80, JAG1, NFATC1, ATXN1L, ITLN2, CXCL12, HAS3, PKP3, TARS2, NPBWR1, INF2, THOC2, SMG9, DNAH8, CERS4, PARP10, COX6B1, TOP1MT, WDR3

Column: cd-21-0291_supplementary_table_1_suppst1.xlsx-GBM065_Re-4-HGNC_ID
Caption: Click here for additional data file
Genes (1486): POLR2I, CLIP2, PERM1, UTP25, ADCY6, LPXN, NLRC4, E2F2, EIF1, HOXD3, XPNPEP1, TMEM147, KLHL5, CBX7, TUBG2, BNIP1, RNF217, FKBP6, TMED1, POLE, ACSM4, COA8, EP400, PCDHB3, CUL4A, PHACTR1, IRS2, APEX1, CAPN15, ACAP3, SEPTIN9, CNTN2, DGCR2, MCC, STEAP2, SAMD9, SLC24A2, SEMA6C, PDE4B, TP53, MLXIPL, UNC13B, KRTAP25-1, MTUS1, KIT, AOPEP, KATNA1, NTPCR, PDLIM4, JPH2, ABL1, VRK3, FOSL2, KCNE1, ZNF648, AHDC1, KCNMA1, LCK, FCHSD2, HK2, PCIF1, PLEKHG2, TIMP1, PKN2, TP53RK, GPR183, BAZ2B, MMS22L, DSC3, UCP3, TENT5D, CDON, ZNF185, RPS6KA2, USP47, RNF10, SLC38A2, PDE8B, TMEM181, ERN2, VPS11, USP3, RAB3A, INTS13, CLIP3, NUBPL, CUBN, TGFB1, BLID, FGD3, UBAP2, TGM6, CEP19, MGAT5B, PCSK9, NOP14, GC, ETS2, ZNF793, ANXA9, TOP1MT, UBL4A, GRIPAP1, IFNLR1, KANK2, UNC93B1, GBF1, DIDO1, EIF1AD, NOXRED1, DNAH9, CDCP1, CNTNAP4, FZD9, TANC2, BEND4, STUB1, B4GALNT3, COG2, CDKL1, F8, EXOC3L4, SULT1C4, B4GAT1, PKD1L1, PARP10, STRN, HSPG2, ARMCX2, PAXX, DNAAF1, HS3ST4, PTPRCAP, TMEM200A, SHANK1, KCTD6, SZT2, SUPT5H, DYNC2I2, BAZ2A, SOX9, PLEKHM3, ATP8B3, ACBD5, WDR6, TECTA, ATG7, SLC25A34, SLC27A5, ASPNAT, MAPK8IP2, RABGAP1L, IL1RAP, MRPL28, ZNF576, DENND2B, VWCE, PAMR1, PDS5A, UBXN4, STAT5B, POF1B, CCDC88B, INO80B, DCHS2, RNF212, IGFL4, RASL11A, MPRIP, RNF151, ZNF688, GINM1, SETD2, ZNF3, CACTIN, ADAMTSL3, ITGA4, VPS9D1, NLGN2, CASP5, RRP12, PIEZO2, CINP, VPS13D, PLIN4, SYNPO, COL5A1, CLSTN3, COX6A2, MAP3K5, NDUFS8, SPON2, RNF213, PBX4, CKAP4, NCOR2, FNBP1, NEB, TAS2R38, LRRFIP1, SUGT1, WIZ, FKRP, CARS2, ANKAR, C2orf42, EPS8L2, KIAA0319, AP2A1, FAM13A, PHKA2, CHRNA5, H1-8, PQBP1, PRPF38A, LIN9, NUBP2, SRRM1, CDC42EP1, PIGT, TMEM88, SMG6, DYSF, EMG1, ADGRG4, TBC1D2, SLC17A7, ACRBP, ATP8B2, ANXA6, PKP3, REG1B, RELA, PROSER1, FAT1, H2BC17, APPBP2, CNNM3, RIPK4, ZNF853, TEP1, PLCE1, GRINA, PINX1, CBS, MYO1B, APOA1, TXNDC11, DYRK3, REXO1, ANKMY2, TP53INP1, SETD5, ERICH6B, EMD, VCP, GEMIN2, KIAA0586, SLC1A3, TRIM3, CAPN3, SLF2, ARID1B, MAP3K3, FBN2, TBC1D22B, PKDCC, DNAH8, POR, XPO5, SLC38A10, PLA2G6, GRWD1, OR6K6, SEMA4D, NEK5, C9orf43, GARNL3, PATJ, CHAF1A, PHC2, ITGB8, ROGDI, ZNF527, ZFYVE1, PLA2G3, NRAP, KIF21A, FBXL15, ABCA3, UBE3C, PHKB, LHX2, LRRC73, CARD8, MYORG, ZNF516, RTTN, FUT7, MYO10, SAG, METAP2, IGF2R, CLEC2D, BRAF, EPPK1, PSD4, ZBTB47, BCAM, KIDINS220, LRPPRC, NACAD, NRDE2, NKX6-3, WNT5A, OGT, MYBPC2, TBL3, TEK, HR, GRM8, SRRM4, DCUN1D2, PYGB, BPTF, MDN1, CEP72, CBR3, PLEKHG4B, RP1L1, POLN, TRIM58, MTCL2, SPINK5, DGKZ, SSTR3, PLEKHA6, CC2D1A, AIFM3, LRRC36, IQGAP1, ZNF202, KLHL25, SALL1, PNCK, NRG3, ANKRD11, DAAM1, TRAT1, CCDC146, GPR50, KDM4A, GPSM1, TAB2, VWA8, CLDN18, ARFGAP3, CR2, ANKRD34B, ABCA12, OPRD1, ABCG1, DHRS3, CTBP2, TP53BP2, LAMB1, DOK5, PNPO, H2BC14, SEMA3G, ADGRF3, FAM186A, COP1, CHRNA3, CDH19, AP1S3, OTOGL, IGSF21, XRCC1, LUC7L, MAP1B, ARMC6, RASAL3, ZNF217, MLF1, GRK6, LATS2, CDCP2, GREB1, MAN2A1, TLN1, FSIP2, BCAR1, SSH2, CCDC50, DENND4A, ZBTB5, PDK1, CDH15, FDPS, ADAMTS1, DOP1A, WDR18, TMCO5A, NINL, KLK1, ADD3, KCNT1, MTARC1, RHPN2, NUBP1, TERT, SYNE2, BRD1, PCDHGA2, ZNF324B, ITIH1, TTN, MTFR1, SOD3, PML, LRTM1, PAEP, KLF12, GTF2H1, DOCK2, RALYL, RTL3, CAPN5, SPEG, DOCK7, STIM1, FAM131A, ESRP2, MAB21L4, ZFYVE16, PPP1R7, VSIG2, MIER2, NXPH4, SLX4, NANOS3, PHF2, BTAF1, THBS1, LGALS9B, NBAS, AQP4, RASGEF1C, AIMP2, HMCN2, KCNJ2, AHI1, KHK, BACE2, IGFN1, DUSP23, CLTC, SLC13A2, FAM221B, INF2, TSPAN6, KCNA5, BMPR1A, TOMM20, MAP1S, FGFR2, COL5A3, KCNA1, ZNFX1, ABCB10, COL22A1, EHMT1, EPB41L4B, KATNB1, DENND1C, CSMD1, ZNF135, STARD9, DACT2, KMT2C, CAMTA2, STAB1, KCNE5, MICAL2, ZNF157, EXOC3L1, ECPAS, PFDN2, GALNT10, PDLIM2, CGN, OR5D14, LCAT, IRF2, PEX11A, SLC9A4, GP5, STIP1, SEMA5B, MMP3, OTOG, PCDH12, ZSWIM4, NISCH, GPBP1L1, PPARGC1B, INCA1, RTL5, PPP1R3F, HMGCR, GPR6, LRTM2, TTF1, ZC3H12B, MTUS2, DIP2B, EOMES, AGO3, CFAP46, KIAA1549, SYT7, COL4A4, ARHGAP35, KPLCE, DROSHA, MAG, RGS6, SHC2, ZNF263, TTC6, MUC16, TEX11, HOXC10, MSX1, CEP350, ANK3, RABGAP1, NELFA, IRF2BPL, MYO9B, SIGLEC7, CPN1, FOXK2, SLC22A3, KCNC4, CPEB3, FBLN1, CCDC8, EPHA8, PEPD, ACIN1, ATP10D, ZC3H12A, NTRK2, INCENP, DIO3, ITGB4, RGPD3, CTH, THNSL2, MYBPC3, TRAPPC11, CHST8, DKKL1, TMEM70, SMG7, SVIL, ALDH1A1, MEIS3, ALDH16A1, FCMR, PAPOLA, ZNF687, FFAR1, TRPC4AP, IFITM10, LSP1, BRCA2, SULT2B1, XKR6, RGS9, HMX3, PDGFRB, TMC1, CLCA2, TRIM28, TMEM52B, TMTC3, REPS1, MDH1, ARHGAP24, C2orf78, HIVEP2, BPGM, SYN2, HK3, SEZ6L, CTCFL, COL16A1, ASXL2, COG7, OR10G7, ASB9, AMOTL1, SBSN, SIX4, VPS33A, TRAPPC14, TMEM254, PTMA, LSS, SPAG6, TCEAL4, CABIN1, NXN, DEF6, FAM222A, NPAS4, ADGRE2, NTSR1, INTS1, UNC80, ADCY10, APPL2, ZZEF1, AMZ1, ANKRD12, SLC26A5, PSRC1, PROX2, ITPR3, ZNF608, TRPM2, FAM181B, ITGAE, FBXO17, SLC43A3, SCAF1, TG, GATA5, GALR2, TMPRSS2, SBF1, PPM1N, ENPP7, KCNU1, DNMT3B, SLIT1, CAMKV, MTCL1, SAP18, COL7A1, POMK, MT2A, ALDH4A1, ZNF692, ZNF775, ARMC5, WDR33, UBR4, OTUD3, VIPAS39, NT5E, NKX3-1, IDH3G, KCNG2, TTC24, ARSD, FBXW9, EIF3A, PTPRS, PFKL, C12orf71, KRT9, BLTP2, LAMC3, TRAF2, PIGL, GFM2, SCN8A, SERPING1, A2ML1, NPBWR1, LOXHD1, VTN, PXN, ZBTB44, IER5L, KRT36, TRIM52, EMP3, GANAB, RIMKLA, AHNAK, NFKBIB, PTAFR, SLC23A1, COX6B1, ZIM2, RIBC1, OGG1, GAPDH, USP36, TTC17, MFNG, GAS6, SLC26A11, SYNE1, HTR5A, PANO1, SLC9D1, WHRN, ZNF831, KRT76, RPP38, PFKM, DPYSL5, LRCH4, BNC2, PCNX1, TRIM4, DACH2, FAM120A, CCDC157, VCAN, ANGPT4, EMILIN2, CACNA1C, NES, CXCL2, ZNF428, LONRF2, CSPP1, G3BP2, BATF, PLK1, NUDC, CCDC181, ZNF579, USP9Y, MAP7D1, FHOD1, OR1K1, ILKAP, KATNIP, F2R, LCN12, AEBP1, NSD3, NECTIN1, MIEF1, CSMD2, MACF1, MARS1, KCP, ATE1, ELF3, SGIP1, PRLR, ZNF750, NAV1, TAFA1, MED15, AP3B2, LRRC18, ISL2, ACADS, ALMS1, CHDH, PTGS1, FAT4, MTAP, RNF212B, CPXM2, CATSPERD, LRRN1, PKN3, SERPINA12, LY9, NOM1, CYP19A1, TMEM176B, ZNF175, WDR3, TRIM29, PPEF1, GUCY2D, WASHC2A, ZNF32, DNAJB2, JAG1, OTOF, ARSJ, PCNX2, VWA3A, DNAH6, SEC16A, BBLN, PIM1, NUDT16L1, MYH6, DOK1, PAG1, KLHDC3, HEATR5B, MRTO4, FSCN3, GRK1, NIPSNAP1, ACTG1, CASR, CENPO, INO80, KLHL26, NPHS1, SREBF2, SLC2A4RG, CHRDL1, RNF149, TNPO2, USP14, TBC1D1, BRSK1, GLI3, EML4, TMC8, KLK3, ANKRD29, BHMT2, SNX1, FAM117A, ZFTA, TACC2, ATF7IP, EXOC1, LTBP2, MORC3, SMARCA2, CS, CALCRL, TCOF1, BIRC5, GLUL, DHODH, THADA, EEF2, EVA1B, PLXND1, GDA, PACRGL, MYBBP1A, PTPN21, CCNF, RBM25, CAVIN3, NID2, PARD3B, PNLDC1, MLN, RHNO1, AGRN, LRRC45, SLC3A2, ABCA4, NUP214, TBC1D9B, SLC4A7, DNAH2, NYAP2, CLCN1, MTCL3, DOHH, RBBP6, LRGUK, TRMO, ETFDH, MYOF, BBS1, ATG9B, SARDH, CTSE, PYGM, TMOD1, USP10, NRROS, COPB2, LMAN1L, IQCN, ZNF24, PVALEF, KBTBD13, BCAR3, SNX8, KLC4, POLH, UTP6, RSBN1, PDRG1, RERG, SRMS, LRRC17, SUMF2, FSTL4, IL10RB, LPAR2, NUMA1, TMPRSS9, CPTP, COX19, GALC, DENND4C, NT5C1B-RDH14, PIP5K1B, CARD11, MLC1, NCKAP1, CRYBG2, IQCK, NCAPH, DCX, CREB1, RAB1B, COL4A1, C9, TKTL1, ARHGAP33, DNAH3, TCF3, KALRN, IDH1, ZNF211, CD101, MANEA, PRKD2, LAMA3, ENDOV, PRAG1, ZNF711, NARF, PSMD3, JUP, SCX, DOP1B, MCL1, ADRA1D, PHF21A, RNF223, NOXA1, CASKIN1, COXFA4L2, OBSCN, SSTR5, CACNA1E, JPH1, SCP2, VWA2, MTMR2, NRG2, DOCK1, HSPBP1, ZNF512, PLCG2, OR5D13, HSPBAP1, KLHDC7A, DHTKD1, NLRP4, THSD7A, YTHDF1, FES, EMC10, KLHL28, CHPF2, GPR149, PGM5, GOLGA2, PRKCB, TFDP2, GPR158, UBA6, DMRT1, WIPF1, PLCL1, ZBTB38, ZMYM3, ASH1L, KMT2B, SEC24C, PGP, KMT5C, PRDX2, CIITA, VPS18, ANK2, VWA5B1, FAM110C, CDC23, ARMCX4, PADI4, SLC8A2, PBX1, ARHGAP1, RAB11FIP1, CADM3, QSOX2, BAZ1A, PSMD2, MED13, CTU1, HEATR6, DZIP3, PCNT, DNAH14, NKIRAS2, TAX1BP3, ZFHX3, XIRP2, VWF, PKD1L2, KCNH3, RTL9, VSTM2B, TRIM36, MPP1, LRRN4CL, ARFGAP2, KCNH8, ICAM2, ZNF618, THOC6, NPLOC4, ZNF556, CEACAM6, SLC45A3, SEMA4G, UGCG, HHIPL1, ZDHHC13, APC2, KIF15, NR1I3, SPTLC2, TBC1D9, CHST3, PRR14L, CACNA1D, MSH6, AAK1, UCP2, C12orf76, DISP3, CNTLN, ADGRV1, EPHB4, EIPR1, ACER1, B4GALT7, BSN, CD82, POLI, MSANTD2, PPP6R1, PLXNC1, LRRC4B, TFAP2B, SF3B1, MAPK4, ACACB, PUDP, DOT1L, SYK, QKI, RBP3, NCAPD2, ROBO3, MYPN, SERINC1, DOCK6, RBM12, TMEM94, VWA1, CFAP99, IFT22, FAM78A, USP6, DGKQ, ZNF776, PNPLA2, ANKRD13B, OR5C1, TLL2, ZNF451, LANCL1, RPL3, TCEA2, SLC39A8, NFKBID, SPRED2, SBNO1, INPP4A, IKZF4, NCAN, PPL, SIN3B, CCR6, KNCN, CDK12, HCN2, FKBP1A, MRPL24, INSYN2A, BSX, SEPTIN8, DPEP3, VPS13C, ZDHHC19, SUPV3L1, GRIN2B, POLR2A, MPDZ, NFATC1, RARA, YLPM1, IFT56, MYOC, PAGE1, NOTCH1, MCOLN1, ACSL3, SEPTIN4, SPDEF, LIMD2, FBN3, NTF3, CELSR1, AMH, DMTF1, CLDN23, INS-IGF2, POLD1, CAMK2N1, NFKBIZ, EIF2B2, SYNGR4, MZB1, DLD, KLHL4, HAS3, PTPRU, FNDC1, MRC2, RUVBL2, AMHR2, CR1, ZNF296, PCDHGC4, NUB1, ZMYND19, ILDR2, LRRFIP2, MACROD1, SLC5A7, KMT2A, SLC4A1, PPP4R2, TUBA8, MAP3K4, TARS2, CBFA2T2, ANKFY1, OR51D1, CCL20, SATB2, SNTB1, CAPN12, CERT1, C9orf57, DST, MGAT3, HUWE1, CUL9, SMIM12, SETD1B, RIN1, TNKS, UNC13D, TNRC18, ASTL, DPP7, MRPS22, DNAH1, PODXL, ANKLE1, BMAL2, REM2, CTHRC1, SYN1, CD164L2, GAREM2, PXDN, RGS12, PCDH8, DUOXA2, LIG1, CD276, COL14A1, CYP2F1, CAMLG, KCNK3, INMT, PIEZO1, BRPF3, PSMD6, TMEM201, PPM1D, TRPC4, RNF40, MTF1, DHH, EDNRB, C4orf54, TAS1R1, PTX4, ORC1, MROH1, AVIL, NYNRIN, AP1G2, IAH1, CAND2, ERN1, SPEN, PRDM9, PLLP, RNF146, IQSEC2, FBN1, ITLN2, GPRC5D, ELFN1, ZC4H2, CASKIN2, SV2A, OLFML2A, HEBP2, PPFIBP2, FRYL, SRGAP1, LCN15, BMP8B, ZMYM6, BMP1, RGS7, CAPRIN2, AKAP6, GGN, GRIA4, ZNF33A, CDC42BPB, FAM120C, FADS3, RPAP3, ARFGAP1, PTK6, FBH1, ST14, CERS4, FAR2, BTBD17, NHSL1, SEC61A1, UGT8, DMAP1, TMEM39B, CAD, MTMR1, ABRA, BTN3A1, NBEAL2, GUF1, RDH10, SMG9, ITPRIP, TAF7, NOD2, PDE4A, DDX47, PCCA, RIOK3, ACOT9, POP1, MFSD11, CSPG4, CDC45, TLCD5, HELZ2, CBFA2T3, PTPN1, NHERF1, FLNA, SHROOM2, NFATC2, NUDT14, MNX1, RCN3, EFL1, RIPOR1, ZMIZ1, ADAMTS9, PKP1, MORF4L2, PLXNB2, ADD2, CRISP1, SORL1, OOEP, XPO4, DCAF5, SLC7A7, BAP1, ATXN1L, SLC5A11, KIRREL1, FMNL3, METTL3, SLC10A1, MCF2L, CLBA1, PNISR, IGSF9B, MED1, ADH1C, SLC25A35, FHIP2B, COX15, CH25H, FHDC1, SNAPC4, BAG3, TLN2, SCAP, CXCL12, TRIM46, MAN1C1, SIPA1L3, UBXN11, PRRT4, CYP26B1, NFASC, TH, RANBP3, ATP4A, NPC1, UVSSA, MOS, TNPO3, FLNB, FAM193A, PRPF3, SHISA5, ASRGL1, PPP1R12C, FBXL18, PATZ1, PLXNA2, OSBPL11, OSMR, ZNF786, ZCCHC7, FER1L6, MAT2A, GIPC1, STMN3, KIF1B, ACTR3, LRP8, TRIM54, PSAP, PIK3C2B, PDK4, FAM24A, ARMCX1, TMEM107, TGFB3, FASLG, ACO1, ARHGAP36, CNNM2, MGP, AP2S1, ZSCAN5B, PPP1R12B, CNPPD1, CACNA1F, CUZD1, KCNG3, SLIT2, IL20RA, ITGBL1, MAGEE2, FCGBP, TENM3, SPTA1, RPUSD1, QRICH2, BCKDHA, RNF169, MROH7, MAGIX, PDZRN3, CCT4, EME2, XIRP1, THEMIS2, NCBP2, AMOTL2, ZNF219, CREBBP, TRIM67, ZC3H4, FNBP4, POC1B, ZNF407, OTUD6A, ANKRD9, WWC1, MKRN2, DFFB, GALNT17, LY75, MLNR, RAPGEF3, SAFB2, PJA1, AGPAT3, KIAA0232, TPRG1, DYNC1H1, ULK1, RHOA, KCND1, ZC3H13, THOC2, BANK1, ODAD4, SLC19A3, KCNQ4, PNLIP, CD9, FMO3, VRTN, RAB2B, TSC2, ELF1, PTGES, ARFGEF1, TMEM115, FASN, SVEP1, PSEN2, ZNF425, DENND2A, MINAR1, N4BP2L2, CELF3, TRIO, SOS2, TMEM80, TENT5A, DSCAM, CMYA5, RTL1, GGPS1, ADAMTS18, POU2F2, MTMR4, ADGB, DENND6A, VILL, LCMT1, ARHGEF37, ZNF75D, E2F4, ZNF277, PCDH15
